Gene lists read by software from the paper's tables and supplementary files (Rummagene). Names were converted to human gene symbols, whatever the organism studied; row order is not kept.

Genes (797): A2M, ABCA10, ABCA3, ABCA8, ABCC3, ABHD17B, ABLIM1, ACADL, ACKR1, ACP5, ACTR3, ADAM28, ADAMDEC1, ADAMTS1, ADAMTS8, ADAMTSL3, ADARB1, ADCY9, ADGRE5, ADGRF5, ADGRG6, ADGRL2, ADGRL4, ADH1B, ADI1, ADIRF, ADRB2, AGER, AGR2, AGTR1, AHNAK, AHNAK2, AK1, AK4, AK6, ALDH1A1, ALDH2, ALOX5, ALOX5AP, AMY2B, ANGPT1, ANKRD36, ANOS1, ANP32A, ANXA3, ANXA4, AOC3, AP1AR, APOBEC3A, APOBEC3B, APOLD1, AQP1, AQP4, ARHGAP18, ARHGAP29, ARHGAP44, ARHGAP6, ARHGEF6, ASPH, ASPM, ATF1, ATF3, ATP11B, ATP13A4, ATP2A2, ATP2B1, B3GNT5, BAG2, BBIP1, BCHE, BHLHE22, BLK, BLVRB, BMP2, BMP8B, BOD1L1, BUB1B, BZW2, C14orf132, C1D, C1QB, C1orf115, C1orf116, C4BPA, C5AR1, C7, CA2, CA3, CA4, CACNA2D2, CADM1, CALCRL, CALHM6, CAMK2N1, CAPN3, CAST, CAT, CAV1, CAV2, CAVIN1, CAVIN2, CBLN4, CBX7, CCAR1, CCDC102B, CCDC198, CCDC82, CCL19, CCN2, CCNB1, CCNB2, CCNH, CD164, CD19, CD24, CD34, CD36, CD52, CD79A, CD93, CDC20, CDC27, CDH1, CDH3, CDH5, CDHR3, CDK1, CDKN1C, CDKN2A, CDKN3, CDO1, CEACAM1, CEACAM5, CENPC, CENPF, CENPU, CEP126, CEP55, CEP57, CES1, CFB, CFD, CHI3L1, CHIT1, CHRDL1, CIART, CILP, CKS1B, CLDN18, CLDN3, CLDN4, CLDN5, CLEC2D, CLIC3, CLIC5, CLTC, CLU, CNN1, COCH, COL10A1, COL11A1, COL1A1, COL3A1, COL4A3, COL4A5, COL5A1, COL5A2, COLEC12, COMP, COPS2, CORIN, COX7A1, CP, CPA3, CPB2, CRABP2, CRIM1, CRTAC1, CRYAB, CST1, CTNNAL1, CWC22, CX3CR1, CXCL13, CXCL14, CXCL2, CXCL3, CXCR5, CYP24A1, CYP4B1, CYP51A1, DACH1, DAPL1, DCAF13, DENND3, DES, DIAPH2, DKK3, DLC1, DLGAP5, DMBT1, DMXL1, DNAJB4, DNAJC12, DNAJC2, DNASE1L3, DNTTIP2, DOCK4, DOCK9, DPEP2, DPP4, DPT, DPYS, DPYSL2, DSG2, DSP, DST, DUOX1, DUSP1, DYNC1LI1, DYRK3, ECHDC1, ECM2, ECT2, EDEM3, EDN1, EDNRB, EEF1A2, EFEMP1, EFNA4, EFNB2, EIF1AD, EIF1AX, ELF3, ELMOD1, ELOVL7, EMCN, EML1, EMP2, ENG, ENO1, ENTREP1, EOGT, EPAS1, EPB41L2, EPCAM, EPS8, ERG, ERGIC2, ETAA1, ETS2, ETV1, EXOC8, EZH2, F11R, F3, F8, FABP4, FABP5, FAHD2A, FAM107A, FAM162A, FAM76A, FAP, FBLN1, FBLN5, FBP1, FCN3, FCRLA, FEN1, FERMT2, FEZ1, FGFR2, FGG, FGR, FHL1, FHL2, FHL5, FKBP11, FKBP5, FLRT3, FMO2, FNDC1, FOLR1, FOS, FOSB, FOXF1, FOXF2, FRY, FXYD1, FXYD6, FZD6, G3BP1, GALNT7, GAS6, GATA2, GATA6, GBP3, GCLC, GCNT3, GDF10, GDF15, GFPT1, GGCT, GGTLC1, GHR, GIMAP1, GIMAP2, GIMAP6, GINS1, GKAP1, GMFG, GMNN, GNG11, GOLM1, GPC3, GPI, GPM6A, GPM6B, GPR87, GPRC5A, GPX3, GRAMD1C, GREM1, GTF2H2, H2BC5, HBB, HBEGF, HDAC4, HECA, HEG1, HEY1, HIF1A, HIGD1B, HLF, HLX, HMCN1, HMGA1, HMGB1, HMGB3, HNRNPCL2, HOMER1, HOXA5, HPGD, HPGDS, HPRT1, HS3ST1, HS3ST2, HSD17B6, HSPA13, HSPA1A, HSPB8, HTR2B, HYAL1, HYAL2, ID1, ID3, ID4, IGF1, IGF2BP3, IGFBP2, IGFBP3, IL1RAP, IL33, IL6, IL7R, INAVA, INPP5A, ITGA6, ITGA8, ITIH5, ITLN1, ITM2A, JAM2, JCAD, JPT1, KANK2, KANK3, KAT2B, KATNBL1, KAZN, KCNJ15, KCNK3, KCNN4, KCTD12, KDELR2, KIF11, KIF2A, KIF4A, KL, KLF2, KLF4, KLF5, KLF6, KLF9, KPNA2, KRT15, KRT19, KRT8, LAMA4, LAMP3, LARP4, LCN2, LCOR, LDB2, LDLR, LEP, LEPR, LGALS3, LGR4, LGSN, LHFPL6, LIMCH1, LIMS2, LIN7C, LMCD1, LMO2, LMO7, LMOD1, LPL, LRRC32, LRRC36, LRRN3, LSM5, LSM6, LUC7L3, LYSMD3, LYVE1, MACF1, MAD2L1, MAFF, MAGEA6, MAOA, MAP9, MAPT, MARCKSL1, MARCO, MATN2, MCM4, MCTS1, MDK, MECOM, MED21, MEIS1, MEIS2, MELK, MEOX2, MFAP4, MICU3, MIF, MIGA1, MINDY2, MLF1, MME, MMP1, MMP11, MMP12, MMP7, MMP9, MMRN2, MNDA, MOB1B, MRC1, MRI1, MRPS17, MSH2, MSL2, MSR1, MT1M, MTHFD2, MUC16, MUC5B, MXRA5, MYBL1, MYH10, MYH11, MYL9, MYLK, MYRF, NAA50, NDC80, NDNF, NDUFA5, NEBL, NEDD4L, NEDD9, NEK2, NET1, NETO2, NFATC1, NID2, NLK, NLRP8, NME1, NMU, NPR1, NPR3, NQO1, NR4A1, NR4A2, NR4A3, NRCAM, NRGN, NRN1, NUDT12, NUSAP1, NXT2, OGN, OLFML1, OLR1, ORC4, P2RY14, P3H2, PABPC3, PAICS, PALMD, PAPSS2, PBK, PCDH17, PCDH9, PCDHB9, PCLAF, PCOLCE2, PCP4, PCYOX1, PDE8A, PDIA4, PDK4, PDLIM2, PDP1, PDZD2, PECAM1, PEG10, PERP, PEX3, PFKP, PGC, PHACTR2, PHLDA2, PID1, PIK3AP1, PIP5K1B, PKIG, PLA2G1B, PLA2G2D, PLA2G4A, PLA2G7, PLAGL1, PLAU, PLEKHA5, PLLP, PLOD2, PLPP2, PLPP3, PLSCR4, PMAIP1, PMP22, PMS1, PODXL, POLR2K, POSTN, POTEE, POTEM, POU2AF1, PPIB, PPP1R14B, PPP1R15A, PPP1R15B, PRC1, PRDX4, PROS1, PSG9, PTCH1, PTGDS, PTGER4, PTGES3, PTGR2, PTPRB, QPCT, RAB11FIP1, RAB33B, RAD21, RAI2, RAMP2, RAMP3, RANBP2, RANBP9, RANGRF, RAPGEF5, RASIP1, RASL12, RBP4, RCAN1, RCC1, REL, RFC4, RGCC, RGS17, RGS5, RHBDL2, RNASEH2B, ROBO1, RPEL1, RPL37, RPS6KA2, RRAS, RRM2, RSRP1, RUFY2, RUMY4, S100A2, S100A4, S100P, S1PR1, SACS, SASH1, SCEL, SCG5, SCGB1A1, SCRG1, SEC24A, SECISBP2L, SELENBP1, SELL, SEMA3C, SEMA3G, SEMA5A, SEPTIN7, SERPING1, SESN1, SFN, SFTPB, SFTPC, SFTPD, SH3BP5, SH3PXD2B, SLBP, SLC15A2, SLC1A1, SLC1A3, SLC25A32, SLC27A3, SLC2A1, SLC2A14, SLC39A8, SLC6A4, SLC7A5, SLCO2A1, SLIT2, SLITRK6, SLK, SLPI, SMAD6, SNRK, SNX24, SOBP, SOCS2, SORD, SOSTDC1, SOX4, SPAG1, SPAG4, SPARCL1, SPINK1, SPOCK2, SPP1, SPTBN1, SPTLC1, SRPK1, SRPX, SRPX2, SRSF11, SSR4, STARD13, STEAP1, STK39, STOM, STXBP6, SUCO, SULF1, SUMO1, SVEP1, SYNC, SYNE1, SYNM, SYNPO, TAB2, TACC1, TAF1D, TAF4B, TBX2, TBX3, TCF21, TCF4, TCN1, TDP2, TFAP2A, TFPI2, TGFBR2, TGFBR3, THBD, THBS2, TIE1, TIMP1, TIMP3, TIMP4, TLR1, TLR10, TM4SF19, TMA16, TMEM100, TMEM106B, TMEM128, TMEM204, TMEM263, TMEM47, TMEM65, TMIGD3, TMPRSS11E, TMPRSS4, TMT1A, TNC, TNFRSF13B, TNFRSF17, TNFRSF21, TNFSF10, TNNC1, TNS1, TOGARAM1, TOP2A, TOX3, TPBG, TPPP3, TPSAB1, TPSB2, TPX2, TRAF3IP3, TRIM36, TRIP13, TRMT6, TRPV2, TSN, TSPAN10, TSPAN2, TSPAN6, TSPAN7, TTK, TUBA3D, TUBB8, TXNL1, TYMS, TYROBP, TYRP1, UAP1, UBE2C, UBE2S, USP25, USP49, USP6, UTP3, VCAN, VIPR1, VOPP1, VPREB3, VSIG4, VWA8, VWF, WASF3, WASHC2C, WASHC4, WFDC1, WFDC2, WFS1, WIF1, WSB2, WWTR1, YIPF5, ZBED2, ZBTB11, ZBTB16, ZBTB2, ZEB2, ZFP36, ZFP36L1, ZNF140, ZNF181, ZNF420, ZNF423, ZNF43, ZNF521, ZNF658, ZNF679, ZNF681, ZNF735, ZNF85, ZNG1A, ZWINT
Column: 41598_2022_17552_MOESM2_ESM.xlsx-Sheet1-Supplementary_Table_S5_Hub_Genes_in_Target_Modules
Caption: information on all DEGs in LUAD and COPD can be found in Supplementary Table **S5**  Supplementary Information 2

Genes (17): ARCN1, ASPM, BHLHE22, BUB1B, CDKN2A, CEACAM5, CENPF, CFB, CORIN, EFNA4, ELF3, ENO1, EZH2, MUC5B, SH3PXD2B, TOP2A, TRAF3IP3
Column: 41598_2022_Article_17552.nxml--Sample
Caption: COPD genes: SH3PXD2B, CORIN, SELL, TRAF3IP3, BHLHE22; LUAD genes: IGFBP2, CDKN2A, MUC5B, CEACAM5, ELF3, MAD2L**1**  Hub Genes in Target ModulesMAD2L1BlueIGFBP2turquoiseSELLGPI

Paper: PMC9345949
